Paper: PMC7649340 (part 1 of 2)
Gene lists read by software from the paper's tables and supplementary files (Rummagene). Names were converted to human gene symbols, whatever the organism studied; row order is not kept.

Column: mmc2.xlsx-Supp_Table_1-Unnamed_11
Caption: Appendix A
Genes (400): PARVB, THOP1, APBA3, DLK1, KNDC1, HMX2, OVOL1, TRAM2, ANXA4, PRKCE, TGFBR3, AAMDC, IGFBP2, RBSN, ADORA3, SGCB, SOX7, SMNDC1, MTMR7, SLC12A7, FOXK1, GOLGA3, ATP4B, PTGER4, RBP2, PSORS1C1, HS3ST4, PRICKLE2, PACSIN3, SLFN12L, USP24, AHSP, NFIX, IL23A, NOTCH4, UBR4, FAM222A, OBSL1, VSTM4, AMN, RBFOX3, FAM171A1, GUCY1B1, KRT79, ZP2, C7orf33, LMX1A, AIRE, SH3TC1, NAXD, BMI1, ANAPC1, NEDD9, ANKFN1, KCNB2, POLRMT, RBM15, JARID2, WWOX, SNTG1, TSHZ3, AXIN2, GAREM2, MSH6, EPPK1, GDAP1L1, CARS2, PRRC2A, PAFAH1B1, PPP1R1A, EIF3D, TNXB, ZNF280A, PHACTR1, GATA6, CCN2, SAMM50, RAI1, HRK, CXXC5, PITPNA, CAP2, ERN2, RARG, DRG2, CCDC27, RGS6, MECOM, SLC16A12, ZBTB35, C5orf52, CPLX1, NIPAL2, PCDHB16, ACVRL1, ZAR1L, SHROOM3, SLC22A2, FCER2, MSTO1, PCDHB7, NPTX2, CAMTA1, IL18RAP, ELMOD2, RCN3, PIP5K1C, BPIFB3, CFAP74, LGR4, HIVEP2, PARD3, SNF8, CNGB1, KCNQ1, LAMA1, SPRR2E, FADS6, GUSB, CPA1, GNG12, GOT2, IPO4, CDH17, CRTAC1, HMG20A, FAM184B, ADRA1B, GPAT4, PPP2R3A, ANKRD11, DUSP26, TBCD, NXPH4, S100A8, MINDY4, GET4, BAHCC1, PNN, HEATR3, FOXF1, CYB5R4, IFFO2, KLHL14, COX10, ARHGAP45, AKR1C8, RAB8B, CDHR1, CREG1, AP3B2, GPA33, DLGAP2, ZFAND6, MXD1, CCDC33, ERCC6, RGS20, TARDBP, ADCY9, MAPRE3, AOAH, PRKCA, SLC7A14, GRXCR1, FAM219B, PUM3, COL4A1, CCDC85C, PPP1R12C, ARHGDIA, ETV6, PLEKHH3, GMDS, CHST3, SFMBT2, CFAP70, ETV3L, MTMR12, HCN1, BMPR1A, STX3, HCN2, LRATD1, MMP17, TMEM120B, HEPHL1, ANK2, ANKRD27, HK2, LDLRAD2, ZDHHC1, CDH4, SCN4A, SGCZ, STARD10, WFIKKN1, LIX1, NEMF, KRT40, KATNAL2, OGFR, XPNPEP3, CCDC124, WNK4, TRAPPC12, ATF7IP, STIMATE, SDCCAG8, ERICH3, TRIM27, BDKRB2, SLC1A2, IQGAP2, RPL5, CLRN2, EFHD2, CGNL1, MTHFD1L, PSMD2, ZFAND2A, TTC7B, IL17RD, FBXL18, IGF1R, RPS6KA2, ADARB2, RHPN1, MAP3K13, ZIC1, CLEC3B, KLHL22, GPR12, SDHB, SKI, ACTN4, KCNH8, RXRB, ZNF584, MEGF10, RNGTT, DIP2C, SPEG, KCNG2, TRIP13, BCL9, ALKBH7, ZNF442, NUDCD3, TEAD1, MEGF6, MMP7, NTN1, CYP27C1, CD81, NODAL, PADI6, LRRC1, OTOS, CERCAM, CHST13, MACF1, KIAA0825, ZFPM1, ATP1B2, DUSP5, FRMD4A, SMPD3, CENPH, DES, ZNF681, DDAH2, DOCK1, TUBB3, VPS37B, CALML5, HSPA12A, SYT6, LHX4, WFDC1, LMNB2, BICC1, OSR1, NKX2-8, DRC1, PDE7B, HGS, CEACAM8, SALL3, PPP1R1B, DNAAF11, DCTN2, SERPINB1, PAQR5, PLEKHF1, U2SURP, WRAP73, GGT7, SNX10, FCRL2, CERS6, DCLK1, AIG1, EPHA6, OPCML, SLURP1, ACER3, USP31, LIMD1, PLEKHM2, PRPSAP1, TAF8, ZNF792, EIF4EBP2, TSNAXIP1, MMP15, DNAH7, VEGFC, IGF2BP3, CATSPER1, COMMD3, COTL1, CRACDL, UVRAG, CARM1, LUZP2, COQ8A, ZNF17, PTPN14, INO80B, RHOJ, GPR61, NAV1, CEP295, SLC6A18, THSD4, PRSS1, MYT1L, CTBS, GLI3, SASS6, FCGBP, ASB2, PIEZO1, C7, ZNF658, VDAC1, AQP1, RNF149, C1orf174, TMEM198, LCE2A, SLC9A2, NKD1, TNN, CRB2, ARSI, PDGFRA, IFT57, ZNF598, TAFA5, CATSPERB, GSTA4, CLIC1, SLC35E1, GNGT2, CUX2, DAB1, OBP2B, ARPC1B, EGR3, HSF2BP, ZC3H4, TECTA, WNT4, RBM19, ADAP1, ALKAL1, CNIH2, RBP5, CLNK, XPO4, GRK1, SELENOO, BRF1, SLITRK3, LY6G6D, XYLT2, ZNF444, PSMC1, AGRN, RAET1G, TTC39A, TLCD2, PLEK2, TAMALIN, A4GNT, SLC22A8, CCDC88B, TRAPPC8

Column: mmc2.xlsx-Supp_Table_1-Unnamed_14
Caption: Appendix A
Genes (755): GAREM2, PPP1R9A, WDR25, ARID3B, NCEH1, ETV3L, PSMD2, NRP2, STX3, NFASC, PTK7, CAP2, CCDC124, ADAP1, ARHGAP45, PPP1R1B, MUC1, KRT79, ZNF699, KIT, RASSF2, HDDC2, NRG3, DHX16, MASP1, ATP5MK, SPRR2E, ACTR3C, PDGFRA, OVOL1, IRF4, RABEP1, OPCML, ZP2, UCP1, KLHL22, LY6H, TEAD1, ZNF442, WWOX, CDHR1, CALML5, C8orf82, ANKFY1, ADPGK, CYP26A1, CPA1, SHISA9, PLEKHF1, SREK1, NHSL1, ZNF608, DDAH2, MGMT, POFUT2, NTN1, PIK3R1, SLC16A12, BICC1, MMP17, TAX1BP3, IRX3, AMER2, PLEKHH3, PRDM10, SLC16A7, FGFR3, PPP1R1A, MEGF10, TAF1B, AP3B2, PHF12, ANO1, NFIX, TIFA, SNAI1, FAM219B, NEMF, HIP1R, SSTR5, CRISP1, EGR3, ABCC3, AXIN2, AQP1, ZFPM1, ZNF17, CERCAM, SH2B2, MBP, DOCK1, TFB2M, SALL3, IRX4, ANKFN1, ANK2, ZC3H7A, COTL1, FYN, BSG, TRPM5, NFKB1, NAXD, POLR2I, DDX19B, WRAP73, PLEKHG7, LDLRAD2, DUSP5, PAX9, PAFAH1B1, PADI1, ALDH3B1, INS, DAB1, SPMIP5, PRKCA, CCN2, APOA1, SPMIP3, CFAP70, SOX30, RAPGEF6, CHST13, CHRM2, PLCD1, MTMR12, ADAD1, KIF2B, PABPN1L, ADI1, KCNMA1, NUDCD3, C1orf174, DACT2, PTGER4, TRAP1, VIM, OAS3, UVRAG, LRRN2, SLC9A2, SASS6, SGCZ, NIPBL, ZNF658, IFITM10, RBP5, PIEZO1, NXPH4, RIPOR2, ADARB2, EDNRB, LSM14A, GMCL1, ARSI, CLNK, AHNAK2, LMX1A, SELENOO, ATP1B2, SLC30A1, WNT4, RHPN1, BCL9, GDAP1L1, SGCB, SP3, KCNMB3, GHRL, ATP11A, CXXC5, MSTO1, MRPL2, ZAR1L, SMOC2, FOXP1, KIFC3, CTXN3, ST3GAL1, BOC, LBX1, LAMA1, RNGTT, RNF146, TECTA, ZNF496, VAX1, SKOR1, PIP5K1C, MOV10L1, MLXIPL, HCN1, ADGRA1, HEATR3, PCDHGA4, SLC1A2, FEZF2, COL4A1, DRC1, POLRMT, HRK, COL2A1, RFC5, MATCAP1, SPIC, PRSS55, ZNF280A, MECOM, FAM184B, COMMD3-BMI1, LY6G5C, PTX3, RPL5, QSOX2, NSG2, PITPNA, ZFAND2A, OBP2B, TGFB2, SYNPO, ALKBH7, PAX6, EIF4EBP2, PDE4DIP, RARG, TNFRSF25, MYEF2, GMPPA, UBE2V2, DDC, REPS1, FAM124B, GALP, CCDC33, REEP3, AAMDC, FIBCD1, MED13L, BCAS3, SOX1, GPR61, PACSIN3, CD81, ABCF1, RAB5IF, TGFBRAP1, PTCH1, NKD1, LRRIQ1, TBC1D9B, IGSF9, PLEKHG4, ETV6, NKX6-2, DMAP1, LAT2, MYT1L, SCN4A, C11orf24, NAV1, RAB30, NEDD9, SLC22A2, TMEM248, TRIP13, COL11A2, LMNB2, APH1B, MOB2, CPED1, GPR12, ASB1, MMP7, ATP1B1, ZSWIM6, SMNDC1, RBP2, SLC38A6, STIMATE, CCDC88B, NPTX2, DEPDC1, TAF8, FCRL2, PTPRF, ALKAL1, MSH6, PLXNA2, TSNAXIP1, LRRC75B, C6orf136, BPIFB3, B3GNT6, DES, C1D, MTIF3, SAMM50, CHST3, OSR1, LANCL1, TNXB, NUDT6, GPHB5, ARHGDIA, BEST1, PHF7, ALDH16A1, CRTAC1, DYDC2, MAGI1, THSD4, NIPAL2, GUSB, PCBP3, IGF2BP3, TUBB3, RNF149, CEACAM8, AMN, DCTN2, ZNF385C, PHACTR1, MAB21L4, TUBB4A, LY6G6D, VSTM4, CDH18, PLAGL1, WFDC1, CTRC, EPHB2, GGT7, USP44, ZNF385A, VDAC1, CYB5R4, PTMA, SLC39A5, IL23A, A4GNT, ARAP1, IL36R, CAMKK2, ZCWPW1, SPTB, ACSL6, TMEM119, TAFA2, PTBP1, PUM3, KCNH8, CYP27C1, FOXB1, RGS20, HGS, DRG2, OTOS, OTOA, PYCARD, FAM171A1, HOXB6, AIRE, EPHA6, CHCHD4, PDE4D, ARPC1B, ACTBL2, TNFSF9, SLC6A18, AP3D1, OGFR, NKX2-8, CIROZ, SNX10, PITPNM1, ZNF792, ZC3H4, HK2, INO80B, NTM, LRATD1, COQ8A, METTL15, GLI2, IL17RC, TAMALIN, WHRN, AP1M1, SHROOM3, SPDYC, PPP1R12C, CREG1, SPECC1, IGFBP2, MINDY4, NOTCH4, CRACDL, SKI, PRDM15, TFR2, OBSL1, IRAG1, PRSS1, CD55, GNGT2, GRXCR1, PXN, CAMP, MEGF6, KCNK9, GJD3, PKP4, RPP25L, GUCY1B1, B3GNT2, ACTG1, TSPO, PLCB1, MED30, ZNF365, ELN, ZIC1, NDUFB3, RPS6KA2, MRPL37, C7orf33, MAL, GLI3, KIAA0825, CXXC1, ADCY9, PLK1, TARDBP, SERPINC1, MFAP3, ACO1, SLC7A14, NCOR2, ANPEP, FCGBP, DIP2C, TPPP3, EPPK1, PLXNC1, PRPSAP1, SNX9, MED15, NEU4, PARD3, S1PR1, ABLIM2, FCER2, CCDC71L, SH3TC1, TRAM2, MICAL2, ADORA3, JARID2, KRABD1, AKR1C8, HCN2, FOXK1, THBS2, KCNK15, COPS9, AMT, FAT3, PTPRN2, TINAGL1, LIN28B, FOLR1, VARS2, NME2, ADSS1, XYLT2, CA7, CACNA1I, CALD1, FADS6, OTUB1, SERPINB1, OPRL1, FRMD4A, KCNQ2, CAMTA1, LIX1, ADAMTS15, BRD2, DLK1, CENPH, VEGFC, BMI1, DIO3, SLC22A8, LUZP2, TTC7B, KIAA2012, FEZF1, OPA1, ARHGAP29, PACS2, YWHAQ, SFMBT2, ZBTB35, OXNAD1, NPC1L1, SDK1, CEBPA, C9orf72, PPP2R3A, PTAFR, RAD51D, RPSA, PNN, DNAH7, TNN, ERICH3, TSC2, FHIT, BPGM, RBFOX1, HPN, HDAC9, HTR1B, S100A8, BDKRB2, LDLRAD4, LGALS8, SPATA13, CLEC4A, SPEG, KCNQ1, MMP15, USP31, KCND3, LHCGR, HPCAL1, AOAH, TRABD, FOXF1, JAG2, DRD5, UBE2E1, CABYR, PADI6, HIGD1B, FBXO25, MAP3K13, DDHD1, MAP6, ELMOD3, SPTBN1, PARVB, SRR, RFC2, KLHL14, ZNF681, RBFOX3, MACF1, KCNK7, PTPN14, KCNB2, PANX1, FAM222A, COL5A1, DGKD, TBCD, P2RY14, DLGAP2, ZNF584, DNAAF11, BMPR1A, CDCP2, DMRTB1, TSACC, ATP4B, AKAP12, RNF32, AHSP, ATF7IP, ACAN, TSHZ3, RBPMS, KCNK4, FGGY, HMX2, IPO4, NODAL, LHX4, TBX18, HIVEP2, PDCD5, CLRN2, CUX2, CAMK2B, GRK1, SLC35E1, LRP2BP, CD44, EEF1AKMT1, INAVA, FGF23, KRT40, PCDHB7, BAHCC1, LAMC2, PDE2A, TJP1, CATSPERB, SYT3, WNK4, HS3ST4, PPP2R2D, RAI14, CCDC34, CATSPER1, LIMCH1, ZNF146, COMTD1, PAQR5, MACC1, KATNAL2, TXNL1, MRPL35, SDHB, CENPO, TNNT3, SMPD3, LIMD1, JPH2, PNPLA1, ALDH4A1, GALNT9, PSMC1, GPAT4, SLFN12L, ADAM8, MRM3, SNF8, RXRB, ZNF598, SLC6A12, TLCD2, TTC39A, CHTF8, CLIC1, KNDC1, CTBS, THOP1, ZFHX4, SEMA3B, APBA3, LCP2, FLYWCH1, CLIC4, CACNB2, ITGB6, KIF5B, ARHGEF3, GOT2, RBX1, CYFIP2, UFM1, PDPN, ASB2, SLC25A52, CBFA2T3, PCDHGA8, ANKLE2, MLXIP, NPM2, ZFAND6, KBTBD13, SEMA4D, SNTG1, KCNG2, ERCC6, GCNT2, ACTN4, RAET1G, GPA33, UBE2V1, MRPS25, FOXRED2, PURG, CDA, RGS6, TIAM2, PCDHB16, PHLDB2, CASZ1, IL4I1, RPL17, IFT57, MTMR7, LRP1B, TRAF5, IQGAP2, TANK, EIF3E, CEP295, GRIK2, SLC38A12, HDLBP, ANKRD11, ST3GAL4, PRXL2A, LRRC1, GLMN, C10orf105, ANAPC1, GATA6, FRMD1, CLEC3B, NOS3, SGO1, SYT6, PRICKLE2, ENTPD8, OXGR1, FGF21, CYP24A1, VPS41, DUSP26, ADRA1B, CACNA2D1, PSORS1C1, ADAT2, ACVRL1, SLURP1, PI4K2A, CSNK1E, PLEK2, STARD3, BBIP1, GCNT4, SLITRK3, CRB2, COX10, RLBP1, NUDT21, VPS13D, PROX1, CFAP74, LCE2A, PLEKHM2, ZMYM2, MS4A5, PIM1, CDH17, SMARCD3, DCLK1, MAPRE3, UBE2J2

Column: mmc2.xlsx-Supp_Table_2-Unnamed_11
Caption: Appendix A
Genes (409): COL23A1, NOTCH4, MYT1L, AHDC1, PRIM2, SLURP1, THOP1, EXT1, DLG5, CEACAM8, DISP2, AOAH, KCNJ10, SMYD3, TGFBR3, TRIM40, KCNQ1, SOBP, RAB40C, CREB3L1, ASPSCR1, ADAMTSL5, RAB8B, RBM15, RBP2, TTC7B, SLITRK5, SMNDC1, HDAC4, INO80B, RNF112, TRAPPC8, PRKCE, IPO4, MACF1, DAB1, FCRL2, CBX5, TBCD, BUB1B, S100A9, EZH1, CCDC88C, IQGAP2, WDR18, ANK2, FCER2, LRP5, MTMR12, CHST13, NODAL, SLC22A2, CYS1, CATSPER1, WWOX, RAET1G, GSTA4, TARDBP, SLC9A8, ZFAND2A, FBRSL1, CRABP1, HEATR3, TCEA3, DLK1, MOGAT2, ZNF551, MBOAT1, BLVRB, SLC12A7, ARHGAP23, POU6F1, OLFML2B, SIX3, OBSL1, CORO7, MGMT, ATP1B2, FADS6, GUSB, FAM169A, HCN3, SORCS2, RANBP9, EMILIN3, PIK3CB, HCN2, NTM, MAP2K2, LAMA1, PTOV1, SLC1A2, MAP1A, DRC1, ATP4B, LRMDA, ZNF658, GPR61, CSNK1A1L, RPH3AL, TOB1, BMI1, TNS3, ADORA3, PEBP4, TRIL, REM2, CENPH, PARVB, SNRPE, LMAN2, CDH17, SRRM2, XPO4, GOT2, EVC, RP9, SLC22A8, CHRM5, ASB2, PITPNA, DOC2A, LCE2A, WFIKKN1, PRRC2A, C12orf60, BTBD8, HSPA12A, TEAD1, CCDC85C, ADRA1B, PARVA, LRRK1, RAB6B, SLFN12L, GSC2, STX3, DNAH5, SLC6A19, PLK5, BAHD1, STARD10, FOXK1, GLI3, TMEM198, ANKFN1, TNF, MRO, CRACDL, TRIP13, POFUT3, SRL, PDLIM2, GRXCR1, RBM5, DLGAP2, DIP2C, FBXL18, STAT5B, NOSIP, KBTBD11, CRTAC1, MYEF2, UVRAG, PSMD7, COA1, OTOS, SMPD3, C7orf33, ANXA4, TNXB, WFDC1, CALML5, MAP3K6, A4GNT, SLC9A2, ZBTB44, F12, FOXF1, SLC35E1, PPRC1, IGF1R, NOC2L, TRERF1, SNX10, KCNH8, CUX2, INTS1, LY6G6D, KRT7, CD81, PPY, SALL3, ERAL1, CCL5, OSR1, HCN1, C3orf22, GPA33, MMP7, SSBP2, GRM6, AKR1C8, NIPAL2, IFIT1B, TLR5, LIMD1, CLEC3B, BRF1, ERICH3, SELENOO, TBC1D16, NKD1, CKB, CFDP1, PTGER4, RXYLT1, MNT, VDAC1, IL17REL, AIRE, PLXNC1, ITFG1, GNG12, ACER3, CYB5R4, ZC3H4, SPEG, LMNB2, SFRP2, CLIC1, AGBL1, TMEM132D, FAM222A, AMFR, CARS2, CXXC5, GPAT4, RHOD, GAREM2, FNDC11, GRID1, NTN1, DOCK1, DCLK1, FAM171A1, PPP1R1B, SAMD1, ZNF792, GMDS, PCCB, SYT7, TTR, MAML2, EFCC1, DCTN2, ARSI, DAAM2, BAHCC1, COMMD3, MEGF6, CHRM1, TAMALIN, CDKAL1, AGRN, HSF2BP, CCN2, TBX4, CYP1A1, MINDY4, MARK4, EIF3D, ZNF444, AHSP, PLEK2, TAF8, RBM15B, RHPN1, RARG, PLEKHM2, FCGBP, HS3ST4, MTHFD1L, WRAP73, GUCY1B1, SLITRK3, FAF2, NIPAL4, CPLX1, BRIP1, HEYL, ST3GAL5, RAB7A, TMEM120B, SULT1C4, IFT57, HMCN1, DES, TRRAP, SAMM50, N4BP1, PSMD2, BICC1, CCDC88B, EFHD2, HRK, SLC6A1, TLE1, RPS6KA2, DCUN1D1, CPSF1, JARID2, HMX2, MMP17, SYT6, PDGFRA, ETV3L, CREG1, MSTO1, ZNF598, SCML4, SNTB2, AP3B2, KRT23, CHST3, MICOS10, IL18RAP, CLEC2A, CBS, MECOM, GLUD1, MSGN1, FSTL4, ARNT2, OR10C1, TRIM62, ANKRD27, XKR7, GOLIM4, CTBS, PPM1H, AIG1, MYH10, XXYLT1, FLRT2, NKX2-8, TNN, ANKRD11, MAPRE3, CFAP70, IGFBP2, PRSS8, HEPHL1, FOXJ1, LIPC, CILP2, NAV1, TTYH3, ZSCAN1, CLRN2, CAP2, FRMD4B, GULP1, MEGF11, KRT40, ERN2, SNF8, SH3TC2, ZNF25, TUBB3, MTMR7, IL22, UBR4, LRRK2, GDAP1L1, MYOD1, LIX1, DUSP26, DRG2, RFLNA, COQ8A, TBX21, PRICKLE2, CLNK, PLEKHG1, TNR, LRRC1, RNF149, DUSP5, TRIB3, USP31, ACVRL1, HES3, TENT5C, CCDC28B, ZFAND6, SCFD2, PPP1R1A, TFR2, HMG20A, USP24, TECTA, PFKP, CYP27C1, ERI3, AXIN2, PRKCA, ANAPC1, GALNT2

Column: mmc2.xlsx-Supp_Table_2-Unnamed_14
Caption: Appendix A
Genes (762): EZH1, MSX2, MNT, MSGN1, PAX9, SHF, NRP2, CENPO, AHSP, TFB2M, COL18A1, RXYLT1, KBTBD11, REM2, RFLNA, CALD1, SLC6A19, TMEM132D, GALNTL5, CCN4, CCL5, BCAS3, CDKAL1, IFT57, SNX9, CSNK1G3, PTMA, SMNDC1, APOLD1, LMF1, ATP6V1G2, INPP1, RABEP1, ZFP36L1, MAP1A, TANK, ERICH3, ABCC3, ZNF776, RHPN1, VPS4A, PTAFR, IL36R, NODAL, NECAP2, JPH2, DOCK1, ACO1, WRN, EGR3, ZFAND6, SYNPO, RANGRF, TENT5C, S100A9, CDH18, ZNF436, CACNG7, BDH1, SREK1, HMCN1, SH3TC2, SEMA3B, GULP1, LRRIQ1, WNT5B, MMP17, PODXL, TBCD, CC2D2A, NCOR2, PPRC1, TRERF1, SPMIP3, BICC1, EIF2B4, GFRA2, GLI2, HCN1, TNXB, XXYLT1, PROX1, KSR1, PLEKHG1, PDCD6IP, DDC, BAIAP2, CBX5, STARD3, CWC27, KIF2B, SFRP2, PDE4D, PLXNC1, STK17A, LRRK2, CYP26A1, STAT5B, MGMT, AMTN, KRT40, GLI3, INO80B, FAM25A, CKM, REV1, CDCP2, SLC6A1, GOLIM4, LHCGR, BEST1, SLC13A3, SNAI1, GUCY1B1, ARID3B, ARSI, NKX6-2, ADCK1, PRDM2, APH1B, IGHMBP2, RASSF2, CARHSP1, SNF8, MAP3K6, MS4A5, TFR2, RAB6B, CEBPA, A4GNT, ARHGAP23, TAX1BP3, ADAMTS15, CCRL2, FAM171A1, CSNK1A1L, PPP2R2D, MEGF6, CHRM5, TRABD, GPR61, DAAM2, IQGAP2, TFEB, LRRN2, TLE1, SLC1A2, SLC22A8, AGBL1, CD8A, PDCD5, NKX2-2, EVC, PLCD1, MMP2, ZSWIM6, PRICKLE2, NAXD, SLFN12L, GPAT4, C7orf33, PAX6, PTPRF, HAGHL, PYGM, N4BP1, MAB21L4, CD81, MICAL2, HPN, LY6G6D, KCNQ1, BLVRB, PANX1, TIAM2, NTN1, NCEH1, TRIM40, VIM, CCNJ, LCE2A, MTREX, HRK, CLEC2A, MUC1, AMT, MOB2, FLRT2, CHST3, PRKCA, DLGAP2, AP1M1, AP3B2, IRF2BPL, LSM14A, MFAP3, SULT1C4, ZC3H4, TBC1D16, P2RY14, COL23A1, RPP25, CCDC88B, EVX2, BTBD8, PLEKHA5, TMEM132B, CDH15, DUSP5, AKR1C8, SMPD3, TDRD3, CREG1, MS4A1, SLURP1, FOXRED2, AKIP1, LHX8, TNS3, RAB5IF, DISP2, NOC2L, NAV1, PLK1, NIPAL2, TCF7, SPECC1, OBSL1, CALML5, NR1I2, PRELID2, GMPPA, SGO1, VPS53, ARNT2, ADSS1, BTF3, BRIP1, CREB1, ENOX1, RLBP1, CLRN2, FCER2, CYB5R4, AHDC1, TECTA, FGF23, CAMK2B, LRP5, CLEC3B, ZNF800, KCTD15, MBP, GALNT16, DRG2, ST3GAL5, TBX4, ZNF598, TBX18, CCDC71L, STING1, BRD4, POMGNT1, SLC6A12, KCNK4, ENTPD8, MATCAP1, ACTR3C, FARS2, POGZ, RAB2B, IL17REL, TRIP13, TARP, CYP1A1, FOXP1, SYT7, MAPRE3, HAGH, NPM2, SELENOO, TMEM235, CFAP70, PRSS55, NPC1L1, ZNF488, CKB, SCML4, TGFBRAP1, SYT6, DCLK1, ABCF1, REPS1, CHRM1, PDE2A, TNF, ARGFX, SPIC, KCND3, IGF1R, LGMN, KIAA2012, TCF19, BHLHE40, ADORA3, LIPC, FGF21, MBOAT1, ANKFN1, MYT1L, TSC2, PADI1, POFUT3, SULF1, RHOD, KCNMA1, ARAP1, SNRPE, PARVB, ATP1B1, BEAN1, IRX4, FOXJ1, LMAN2, DNAH5, ASB1, GOT2, KRT86, PDE4B, TRAPPC8, OLFML2B, QTMAN, RBPMS, PRDM15, TNFRSF19, IRF4, FSTL4, GRM6, CTRB1, SLC9A2, POLR2I, SMTNL2, TRAP1, GAREM2, CRACDL, DLG2, MLXIP, CYP27C1, MSTO1, CREBL2, SCGB1C1, CEACAM8, CHGA, TM4SF18, WHRN, C1D, PLEKHG7, NUDT16L1, MLXIPL, SLC29A4, SRL, DCTN2, DCUN1D1, PYCARD, SPEG, FOXK1, SHISA9, RPL15, MTMR12, ZNF613, NOS3, EEF1AKMT1, EGFLAM, MACROH2A1, TOB1, AMFR, TARDBP, INTS1, DYDC2, PPP1R1A, ANPEP, FAM76B, CENPH, SLC66A1, SIX3, CACNB2, EDNRB, ADAT2, MRPL57, CHST11, CCM2L, NRN1, ADAD1, SERPINA1, PCCB, HAND2, ABHD4, COMMD3-BMI1, RNF5, IFIT1B, RNF44, BSG, WRAP73, DES, ZNF658, FAM169A, ZBTB44, OPRL1, TUBB3, FRMD4B, ADAMTSL5, SYNE2, TNNT3, TNN, TRA, LRP2BP, CUX2, TFAP2C, BLOC1S2, CLIC1, BAHCC1, RPP25L, LRRK1, CAP2, CDK10, UMPS, ADRA1B, IRX1, AGK, CCDC88C, HEATR3, QRICH1, HNF1B, PIK3CB, BRD2, PITPNA, UBE2J2, RPS6KA2, PTPRN2, PLEK2, PDGFRA, USP31, AGTR1, RAP1GAP2, PDE4DIP, POU6F1, EPHA4, UBE2V1, DHX16, ARHGEF16, SYNGR1, MYH10, CTLA4, DLK1, FCRL2, RARA, PACS2, PRSS8, SLC9A8, DISC1, TINAGL1, TAF1B, SAMD1, ACAN, CLNK, BCAR1, RAB7A, LAMA1, OTOS, ZNF146, COL2A1, PARVA, PTGER4, QSOX2, CYP26C1, C1QC, PSMD7, PRIM2, ETV3L, HES3, FGGY, EPHB2, OR10C1, ZCWPW1, DIO3, FYN, STX3, ASB2, LDLRAD4, MRO, MED30, NOTCH4, JAG2, LMNB2, NKX2-5, EFHD2, IQCC, CDIN1, MINPP1, SPMIP5, CPSF1, DAB1, RBP2, GUSB, NFASC, RARG, RAB40C, MYEF2, BCL9L, LIAT1, GRIK2, CILP2, DDX19B, WWOX, SPTB, CNKSR1, DTL, ELOB, LIX1, BMAL1, RAI14, MTMR7, CDK5RAP1, COL11A2, ANK2, VEPH1, HMX2, RAPGEF6, ZNF25, MOGAT2, NEU4, TNRC6B, TAMALIN, TAFA2, GPA33, RP9, PI4K2A, FER1L5, IL17RC, ISOC2, IGFBP2, MICOS10, FADS6, ZNF135, EIF3E, SCG5, MED13L, DNAJB8, TRAF5, TPR, TERF1, DUSP26, IL22, TTR, KRT23, BAHD1, VDAC1, OSBPL11, COQ8A, PIK3R1, NKX2-8, CBS, TBX21, GMCL1, EVI5L, SSBP2, UVRAG, ANKRD11, CXXC5, DRC1, PHLDA1, NDUFB3, CFAP46, PPP1R1B, CREB3L1, TEAD1, KLF11, PXN, PLPP3, SALL3, DOC2A, HCN3, GSC2, ZNF385C, AIMP1, HDAC4, P2RY6, RNF149, PITPNM1, CSNK1E, JARID2, CRABP1, GLMN, DCDC1, RPL19, FBXO4, HS3ST4, CPED1, WDR25, GALNT2, RFC5, ACVRL1, ANKRD62, ACTG1, MATN2, SLITRK3, FIBCD1, DMRTB1, AIRE, CHCHD4, C3orf22, ADRA1A, TLX3, TRIB3, ANAPC1, PPY, ZNF792, SLC22A2, BID, MYOD1, DMAP1, SAMM50, MAD1L1, WDR18, GALP, PTK7, TTYH3, SLC30A1, IRAG1, ZIC4, DIP2C, ELN, CTBS, GHDC, ADGRV1, FCGBP, TLR5, LOC728743, ADI1, AOAH, OSR1, LBX1, CDH17, POSTN, MCTP2, KCNK16, RARRES1, GALNT9, PIGM, ADPGK, PTPRJ, LRRC1, ERAL1, NKD1, ALDH3B1, MEGF10, CHERP, CHST13, C12orf60, SLC25A52, NUAK1, TAF8, B3GNT6, PSMD2, POFUT2, PTX3, SSTR5, LRP1B, MAP2K2, RAET1G, ANKFY1, GCNT2, SLC35E1, EFCC1, GBA3, CD300LG, DENND2A, INAVA, CRISP1, PLEKHM2, DOLPP1, SNX10, FGFR3, SOBP, YWHAQ, THOP1, FAM222A, ABCB4, MINDY4, CCN2, B3GALT5, KCNK9, FBRSL1, IPCEF1, ST3GAL4, ARHGAP29, SCAMP3, ACTBL2, RBM15B, AXIN2, PTBP1, MECOM, SYT3, VASN, HCN2, NTM, TRPM5, LANCL1, FAM174B, RNF112, EMILIN3, METTL15, TTC7B, MACF1, NFKBIA, LIMD1, ATP4B, IPO4, KCNH8, RANBP9, CRTAC1, TCF7L2, ZFAND2A, ERCC2, MMP7, NME2, SYNM, CYP24A1, AHNAK2, CATSPER1, CCDC142, SCFD2, ATP1B2, GDAP1L1, SMYD3, AP3D1, FZD7, OTOA, CLEC4A, COPS9, CSNK2A1, PLK5, CPZ, ZNF608, LY6H, BMI1, GRXCR1, WFDC1, PLEKHG4, HSF4, SERTAD2, INS, NHSL1, F12, SOX1, DCLK3, BUB1B, FHIT, FNDC11, HEYL, ADGRA1, PDLIM2

Column: mmc2.xlsx-Supp_Table_3-Unnamed_11
Caption: Appendix A
Genes (365): KATNAL2, DLL1, EXOC3L4, OVOL1, STAB1, KCNQ1, GFPT2, FAM162B, MXD1, COX10, ARAP3, CDH8, DDX51, GRK1, DECR2, HTR1D, GGT7, ZNF346, NDUFAF6, SHROOM3, MAPRE3, ARHGAP45, HIVEP2, RBM19, BRF2, DIP2C, SV2C, RAB13, IL17RD, VPS37B, SLITRK3, SDR16C5, CTNNA1, GMDS, PCDHB16, RXRB, PRKAG3, KLF14, PHACTR3, PCDHB7, ADAP1, CHMP4C, CD8A, SKI, AKR1C4, INA, FOXK2, PPP1R12C, LHX4, CROCC, STK11, EFHD2, CFAP92, CBFA2T2, FLOT1, RMND5B, NBEAL1, C1QL1, PPP1R3C, SIM2, MED12L, ZNF792, GALNTL6, KIF26A, HSF2BP, NAXD, MCM2, HDHD3, OSMR, NUDCD3, BTBD2, CELSR3, TMED4, WNT3A, PIEZO1, CRACDL, EP300, TTLL8, CTRC, SNX10, POU2F1, NARS1, PPM1H, GNG7, IGF1R, HERC1, KLHL20, PRKCE, PPP2R3A, DDIT4L, SLIT1, NAA40, GET4, FZD8, ZP2, PITX1, NUTM2D, GOLGA3, SLC16A12, RPP25, MNS1, EZH1, AMDHD1, PAX4, IFFO2, CAMK4, GLI3, OSBPL7, PDGFRA, CERS6, EXOC2, GATAD2A, GPRIN1, NTN1, USP40, MORC1, ADARB2, TRAPPC12, TM4SF20, SSU72, AMN, ZDHHC1, ZNF689, CCR1, CDHR1, CDK9, PRPH, TBC1D24, MSH6, UNC119B, MEGF10, RFC1, LAMC3, MUS81, CMAS, WNT7B, MYT1L, SLC6A18, SNTG1, LLGL1, COTL1, ZNF582, PSMC1, AUH, USP42, CATSPERB, KRT79, LRFN1, SEMA5B, KRTAP19-8, UBA6, INPP5A, CD81, LAD1, OBSL1, RBSN, RBFOX3, ZCWPW1, LIX1, SAMM50, APBA3, TAFA5, NDST1, PLCD1, ASB2, PODXL2, HIVEP1, ZYG11A, TRABD2A, TBCD, SLC22A8, LIMD1, DNAAF11, WRAP73, ERCC6, NAP1L4, BAG3, AP3B2, THBS2, ZNF584, NR5A1, ZBTB35, OLFM2, ZFAND2A, JAZF1, FKBP14, SGCB, GPR141, IGF2BP3, INTS7, CARMIL1, PDE1B, DNAH17, ZC3H4, ATF7IP, KLHDC4, PLXNB2, OBP2B, HGS, RORA, FADS6, MYO10, TRAM2, SPRR2E, LRATD2, SLC7A1, FSD2, TMEM198, PLVAP, GTF2F1, SURF6, GPAT4, XPNPEP3, BMI1, HHIPL1, VANGL2, ADRA1B, SOX7, XYLT2, ITGA2B, NIPAL2, GAK, CLRN3, TSPAN18, ZAR1L, HCRTR1, PUM3, FAM20C, THSD4, ST3GAL2, CYB5R4, GLB1L2, BSX, RGS6, TRIP13, WNT3, PDE7B, CNOT3, ATR, COL5A2, NXPH4, LRP1B, PRKCZ, HPDL, CALY, CCN2, CCDC33, KCNA1, TUBA1C, ADPRM, UNC5A, STARD4, CFAP74, RIN1, STX5, SHANK2, CASQ1, COQ8A, RER1, PAFAH1B1, FAM219B, ANO8, TRIM38, KIAA0825, JAG1, HDAC4, PRRC2A, IL31RA, RMND5A, CFAP65, HECTD4, BRSK2, DIAPH3, GOT2, AKAP7, TOMM34, MGST2, DCDC2, CLTC, LYZL6, TMEM266, DIP2B, PPP1R16B, UBR3, ELMOD2, CAMTA1, ABCA12, CCDC85C, PCSK4, HELT, NR1H2, B4GALNT4, PARP11, FAM184B, WSCD1, WNK4, BTBD16, PNN, PKHD1L1, NEDD4, PBX1, C1orf174, ZIC1, FITM2, STIMATE, CHCT1, CERCAM, PCDH7, NUP210, TNFAIP3, NFIX, NOS1, NOM1, KRT40, BAHCC1, ARHGEF10, FRMD4A, MPEG1, PARVB, SEMA6A, KY, JUND, SRRM4, KIAA1549L, PTGDS, SH3TC1, TRIM27, CACNG2, CSDC2, CCDC124, PRDM13, TSHZ3, PRSS36, TTC39A, SRRM3, KCNB2, ALKAL1, GNGT2, COX19, D2HGDH, SFPQ, GPR12, DAZL, ITGA11, C22orf42, SLC12A7, COL4A2, RAB19, SLC31A2, ADCY9, ELOVL3, HMG20A, STN1, CDNF, CNIH2, MANEA, PTPN14, AMZ1, LDLRAD2, OPTC, PFKP, JPH3, ZNF444, DUSP26, TMEM132D

Column: mmc2.xlsx-Supp_Table_3-Unnamed_14
Caption: Appendix A
Genes (741): MAP3K13, PRKCZ, SLC2A4, FGFR3, DNAAF11, COL5A1, SIM2, SELENOS, EVX1, PHF7, TRABD2A, SKAP2, PDPN, WNT7B, IGF2BP3, SLC30A2, CTNNA1, TMEM204, ITGA11, ZFAND2A, RGS12, EML6, NFIX, TMEM266, PABPC1, UNCX, DDX19B, RPTOR, TTC39A, LLGL1, FEZF2, PLCD1, NPAS3, KY, CROCC, TTL, MXRA8, PRPH, KBTBD11, D2HGDH, ANO8, C1QL1, ARHGEF37, TP73, EME2, FBXO31, WDR7, OSMR, LIMD1, SPON2, PUM3, C8orf82, PRKD2, PKP4, CYP46A1, VAX1, SERPING1, NAXD, RFC2, BARHL2, DIAPH3, ACTG1, NIPAL2, RIPOR2, KATNAL2, TRIM38, ATR, DUSP22, CMAS, TXNL1, CADM1, S1PR1, ASB2, CCDC124, PABPN1L, TMEM235, DLG1, RBX1, KCTD1, FAM219B, ADI1, SLC22A16, PHYHIP, LMF1, PDGFRA, FRMD1, PNPLA1, TBC1D24, MOB3A, MYO10, NKX6-2, MTUS2, WRAP73, HYLS1, NR1H2, RGS6, ZCCHC9, PCTP, MAPRE3, KCNQ1, HDAC9, FBXO21, VPS37B, BRSK2, ANO1, PABPC3, DDIT4L, EPHA10, ADGRD2, MAP1LC3A, AKAP7, NTN1, FAM162B, DDC, CLRN3, TMEM174, SPTBN1, OVOL1, HTR1D, NOP9, FHL2, CNKSR1, PHACTR3, EPHA8, TMEM240, PCDHB8, HERC1, SH3TC1, CFAP74, MEGF10, ZNF689, ATP8A2, BCL2L15, SLC16A12, GFPT2, HCRTR1, CFAP65, MFSD1, C22orf42, PSMC3IP, DOCK9, RAD51D, UCP1, ADPRM, SGSM2, PCDHB7, SP9, ZNF346, CATSPERG, ZP2, CDH20, TBC1D9B, FZD8, THSD4, CA7, NDST1, SPATS2L, POU2F1, C1orf174, TTC6, LY6H, CATSPERB, LDLRAD2, HPCAL1, KCNMB3, CYTH3, IPO4, HGS, APBA3, NAA40, GCNT4, HDHD3, AADACL3, ALS2, PCDH7, MORC1, EOMES, DAZL, PFKP, IPCEF1, OBP2B, MGAT5B, ZNF385A, B3GNT5, MCM2, CARMIL1, LIN28B, MLH3, COMMD5, BSX, SH3PXD2B, PDHA2, KCNK9, DMRTC2, AKR1C4, PLIN3, IRX1, ZNF792, ADARB2, CXXC1, WIPI2, SDK1, GRK1, TMEM248, LCOR, ZBTB35, ANKRD53, MAP6, XYLT2, CELSR3, ACKR3, PCDHGA8, RIN1, CFAP210, SHROOM3, TMEM100, PDGFB, ZNF699, PAFAH1B1, IRX4, SNX10, SPDYC, IRX3, ANKLE2, FUT8, MPEG1, ZNF584, AMDHD1, ZNF496, ATF7IP, SLC41A3, MGAT5, TCTA, GHRL, KCNK10, C11orf24, CSDC2, PITX1, YWHAQ, USP44, VANGL2, SIVA1, GNGT2, CYTH1, VARS2, IGSF9, BOC, RBFOX1, SPRR2E, LGALS8, RFC1, IGF1R, ZNF385C, KIF5B, CLIC4, SERPINA1, C1D, RPL37A, HECTD4, PSMC1, REEP3, PARP11, CLSTN1, BMERB1, RPSA, CUX1, SRRM3, MATCAP1, KCNK7, ARHGEF3, TBXAS1, KAZN, NSG1, SLC6A6, SH2B2, NCOR2, C6orf136, TRIM5, COL11A2, MAD1L1, LRRC43, GAD1, LRFN1, MPST, MGST2, TPPP3, KIF26A, ZCWPW1, TUBB4A, PKHD1L1, BAG3, RAPH1, MNS1, BHMT2, FIBCD1, SLC38A12, ZNF582, SCAND1, LAMC3, PRKAR1B, MUCL3, SGCB, STN1, KRTAP19-8, RPP25, HIVEP2, AMZ1, PARVB, COTL1, EN1, ZAR1L, SP3, CACNA1H, SLC38A6, RAB20, ZFYVE21, STAB1, EPB41L1, AHRR, DIP2B, PTGR1, CDH8, SKI, ZNF117, GPR3, C1R, OSBPL7, JAG1, MRPS25, ST3GAL2, SCN11A, SLC19A1, TLR10, CHMP4C, LIX1, GLB1L2, PHYHD1, MYOD1, NRAP, DIP2C, TRAF1, TUBB, ADRA1B, HPDL, PPM1H, PHF12, SEMA6A, UBE2J2, SEMA4D, ALDH4A1, MEST, DUS3L, TM4SF20, BAHCC1, PAX6, CARS1, UBR3, NFRKB, PPP1R3C, LDLRAD4, KLHDC4, EXOC3L4, LAD1, FADS6, CLGN, DNAAF5, CCDC33, ELOVL3, AGPAT3, PRXL2A, GOLM2, RXRB, UBE2E1, SRR, DRD5, NR1D1, SLC31A2, ENTPD4, LRP12, TULP3, SLC39A8, CTRC, CAMTA1, NOS3, ITGB6, PLVAP, PTPN14, UBA6, NECAP1, FJX1, KIT, NUP155, ADCY9, SUGT1, BTBD16, OBSL1, DDX51, CFAP92, SLC45A4, JUND, CCRL2, FEZ2, BCL11B, ADCYAP1R1, PABPC1L, PPP1R12C, MRPL35, ARF1, SEMA5B, ENGASE, STARD4, SV2C, DCDC2, GPAT4, CTXN3, MCC, MTMR9, SIRAL2, PLXNB2, CDNF, MRPL37, TMEM181, IL17REL, LRRC10, SLC6A12, PCDHB16, RBFOX3, KRT40, RPP25L, DECR2, TRIO, AP1M2, APOA1, LHX4, CYB5R4, CRYGN, DCHS2, TTC13, MEMO1, HTR1B, RPRML, WNT3, TNFAIP3, CCR1, PLXNC1, NUDT21, ALDH16A1, MN1, CBFA2T2, HUS1B, LRP8, SSTR5, GPRIN1, CYFIP2, PPP2R2B, GON4L, SLC16A7, B4GALNT4, ZNF627, STIMATE, TJP2, TBCD, OR11H1, AKT1, COL18A1, GATA4, GPR141, OTUB1, SLITRK3, CIROZ, SHOX2, TSHZ3, SLC22A8, TMEM79, GPR12, NAV2, ARHGEF16, AKAP12, CHRM2, ZC3H4, KIAA0825, DNAH17, BRD2, NR2E3, CNOT3, OLFM2, UNC5A, NARS1, EXOG, PLAGL1, INPP5A, BTBD2, TNFRSF25, FBXW12, STX5, GOLGA7, ATP11A, MFSD8, DMAP1, NBEAL1, GPRC5A, MSH6, PURG, B4GALT4, FRMD4A, TSSK6, COQ8A, ABCA1, TMEM237, SOX1, RNF6, AMN, BRF2, PTCH1, ABCA12, GLI3, NEIL2, PRDM13, NAT9, NUTM2D, CDA, SDR16C5, PPP2R3A, FAM184B, RAPGEF3, GDAP2, PCDHA5, WWC1, CD8A, CCDC106, IL31RA, ZYG11A, AKAIN1, KRT8, OSCP1, FNDC3A, RPA1, CALCOCO1, CEP78, PDE1B, RAB13, RPS2, API5, DLL1, FKBP14, AP3B2, KLF14, BBS5, SAMM50, ZIC1, BRF1, MATR3, STARD3, CAMK4, CD81, CDHR1, BMI1, CBFB, ABTB1, MACC1, PCSK4, EXPH5, PLA2G4C, INTS14, VPS13D, TRAM2, NOS1, NIPBL, PEX10, PEA15, CRACDL, LRRC38, GTF2F1, GAK, HIVEP1, NUP210, EPG5, WNK4, NAP1L4, LANCL1, BYSL, FBXO7, SRRM4, MATCAP2, EZH1, ZNF282, TOE1, TRIM3, SIGIRR, SERPINC1, C11orf91, LRATD2, PHACTR2, ADAM8, FLYWCH1, TRAPPC9, LIAT1, PRKAG3, PPP1R9A, CHCT1, ZC3H7A, PAX4, GNL1, IFT46, ALKAL1, TBC1D14, FITM2, ACSL6, CBARP, ZDHHC22, MUS81, PKDCC, B3GAT1, OXNAD1, PLPPR2, TSTD1, CERCAM, CALN1, POFUT2, DCAF8, OPTC, CALD1, MYT1L, TMED4, ZNF254, RCE1, OSBPL6, ACTR2, FAM13A, HELT, MOV10L1, SLCO4A1, NSD3, GOT2, PRDX1, THBS2, THEMIS, PCBP3, SLC7A9, LCNL1, ATP5MK, VPS8, ZNF365, CAMKK2, KCNA1, KRABD1, NUDCD3, JAZF1, ZNF773, MUC1, ERCC6, STMN4, SNTG1, CDK9, HSD3B7, DYDC2, DUSP26, FAM110A, SLC6A18, MANEA, HOXA3, COX19, AUH, CACNG2, GGT7, KLHL20, CETN3, PRKCA, FBXO2, TSPAN18, CCN2, RMND5A, NCKAP5, CASZ1, TRIP13, ARHGAP45, NTN5, MLXIPL, ABHD14B, GALP, RDM1, TERT, MPP2, NXPH4, ADAP1, AP3M1, PPP1R16B, ARAP3, CLTC, ARHGEF18, RMND5B, TK1, ASIC2, INA, USP40, PIEZO1, CAMP, SOX5, COX10, OPRL1, PPP1R12A, MRM3, FOXF1, LRP1B, CAMKK1, PDE2A, JPH3, EXOC5, NRP2, C11orf71, NFATC1, IDE, MAF, PRSS36, DTL, NOM1, TMEM119, PIK3R1, MGMT, SURF6, GJD3, GNB4, FEZF1, CD44, NEDD4, NEUROD2, INPP5F, PNN, KCNB2, ITGA2B, RGS4, KBTBD13, RAB19, FAT3, ZNF846, CR2, FOXE1, LIMCH1, ALG10, KRT79, FOXK2
